Source: Rummagene, which extracts columns of genes from supplementary tables. Genes are given as human symbols even where the study used another organism, and not in the table's order.

Genes (19): BID, BRAT1, CCNG1, CDK1, CDKN2D, CYTL1, DSCC1, E2F6, FANCM, MAP2K6, OSGIN1, PAK4, PCNA, POLA1, RBL1, SNAI2, TIPIN, TNFRSF11B, TONSL
Column: 41467_2019_11510_MOESM11_ESM.xlsx-S3e-Unnamed_1; 41467_2019_11510_MOESM11_ESM.xlsx-S3e-Unnamed_9

Genes (47): BID, BIRC3, BRAT1, CCNG1, CD82, CDK1, CDKN1C, CDKN2D, CEBPB, CSF1, CXCL8, CYTL1, DSCC1, E2F1, E2F2, E2F3, E2F6, FANCM, GAPDH, GUSB, HES1, HEY1, HEY2, HPRT1, ICAM1, LIG1, MAP2K6, MCM10, NFKB1, NFKB2, OSGIN1, PAK4, PCNA, POLA1, PRKDC, RBL1, RELB, S100A4, SNAI2, SPP1, TIMP2, TIPIN, TNFRSF11B, TONSL, TP53, TRAF2, TWIST1
Column: 41467_2019_11510_MOESM11_ESM.xlsx-S7c-Unnamed_1; 41467_2019_11510_MOESM11_ESM.xlsx-S7c-Unnamed_9

Genes (883): ABCA5, ABCC1, ABCF1, ABHD12, ABHD2, ACAD11, ACADM, ACOT8, ADAM17, ADAM19, ADAMTS12, ADAR, ADHFE1, ADNP, ADORA2A, ADSS2, AFF3, AHR, AIG1, AK5, AKAP13, AKT3, ALDH1A3, ALDH3A2, ALG14, ANAPC4, ANG, ANK2, ANKRD11, ANKRD33B, ANO6, ANTXR1, APBB3, ARCN1, ARF3, ARF4, ARFGAP1, ARHGAP1, ARHGAP10, ARHGEF28, ARHGEF37, ARID1A, ARL15, ARL5B, ARL6IP5, ARSB, ARSJ, ASF1A, ATG16L1, ATG7, ATL1, ATOH8, ATP2B4, ATP6V1G2, ATXN1, ATXN7, AVL9, B3GALT6, B3GLCT, B3GNT5, B4GALT3, B4GALT5, BACH2, BAG6, BASP1, BCL6, BCL9L, BCR, BDKRB1, BICC1, BICRA, BIRC2, BIRC3, BLCAP, BLTP3A, BMAL2, BMP1, BMPR1A, BNC2, BOK, BRAF, BRWD1, BSDC1, BTAF1, BZW2, C14orf132, C6orf62, CAB39, CACNA2D1, CACNA2D3, CANT1, CARM1, CASP2, CAV2, CAVIN1, CCDC149, CCDC171, CCDC6, CCDC88A, CCDC93, CCNH, CCNL1, CCNT2, CD83, CDC123, CDC42EP4, CDC42SE2, CDH11, CDK14, CDK17, CDR2, CDV3, CEBPB, CELF1, CEMIP2, CEP250, CERS2, CFLAR, CHCHD6, CHD2, CHID1, CHPT1, CHST11, CIRBP, CKAP4, CLDN16, CLEC16A, CLK4, CLOCK, CLPX, CLVS1, CNTNAP1, COBLL1, COG6, COL24A1, COL4A6, COTL1, CPEB2, CPQ, CREBBP, CRTAP, CSF1, CSRNP2, CTC1, CTDSP2, CTHRC1, CTNNBIP1, CTNND1, CUL3, CUX1, CXCL8, CYB561D2, CYB5R3, CYBRD1, CYLD, DAB2, DAP, DBT, DCAF7, DCBLD2, DCLK2, DCUN1D1, DDAH1, DDX3X, DENND2B, DESI1, DHCR7, DHX30, DIAPH2, DIP2C, DMTN, DMXL2, DNAAF9, DNAJB6, DNAJC21, DNM2, DNMT1, DNMT3A, DOCK4, DOK3, DPF3, DRAM1, DRC9, DSE, DSEL, DTNA, DUSP5, DYM, DYNC1H1, DYRK1A, DZIP1, ECE1, EDEM1, EDIL3, EED, EFCAB14, EFNA5, EGFR, EGR2, EHD4, EIF2AK3, EIF3J, EIF4A2, EIF4E3, EIF4G3, EIF5, EIF5A, ELK3, ELK4, ELOVL7, EML2, ENAH, ENOX1, EPB41L2, EPC1, ERC1, ERCC1, ERGIC1, ERRFI1, ESYT2, ETS1, ETS2, EVA1A, EVI5, EXOC4, EXT1, EXTL3, F2RL1, FAM110B, FAM114A1, FAM89A, FASTKD4, FAT4, FBRS, FBXL2, FBXO11, FBXO31, FBXO32, FBXW8, FCHSD2, FGD6, FGFBP3, FGFR1, FHL2, FIP1L1, FJX1, FKBP14, FLOT1, FNBP1L, FOXM1, FOXN3, FOXO1, FRMD4A, FRMD6, FRS2, FSD1L, FTH1, FTO, FTSJ3, FYB1, FZD6, G6PD, GALNT10, GALNT2, GAPVD1, GATAD2A, GCNA, GHR, GJC1, GLCCI1, GLIPR2, GLIS3, GLS, GNB1, GOLGB1, GPATCH2L, GPR39, GRAMD2B, GRB10, GSN, GSTO1, GTF2E1, GTF3A, GULP1, GXYLT2, GYPC, H2BC11, HAPSTR1, HDLBP, HEATR3, HEBP1, HECW2, HEG1, HGSNAT, HIPK2, HIVEP2, HLCS, HMGA1, HMGA2, HMGCS1, HMGXB4, HNRNPA0, HOXB3, HPS6, HSP90AA1, HSP90AB1, ICAM1, IFNGR2, IGF1R, IGF2R, IKBKB, IL13RA1, IL17RD, IL20RB, IL34, IL4I1, IL6R, INTS1, IQSEC2, IRF1, IRF2, IRS1, ISM1, ISOC2, ITGA4, ITGAV, ITPK1, ITPR1, IVD, IWS1, JADE1, JADE2, JUND, JUP, KANK1, KANSL3, KAT14, KAZN, KBTBD2, KCNIP3, KCNK2, KCTD11, KCTD9, KDM2A, KDM3A, KDM3B, KDM4B, KDM5A, KDM6B, KHNYN, KIAA0825, KIAA1217, KIF13A, KIFBP, KIRREL1, KLF10, KLF13, KLF7, KLHDC2, KLHL29, KLHL8, KMT2E, KMT5A, KMT5C, KPNA5, KRIT1, KRT80, KYNU, L1CAM, LACC1, LARGE1, LARP1, LARP1B, LARP4B, LASP1, LATS2, LEPROTL1, LGALS8, LHFPL2, LHFPL6, LHX9, LIMD1, LIPA, LNX1, LOXL4, LPAR1, LRCH1, LRCH3, LRMDA, LRRC8A, LRRFIP1, LSS, LTBR, LUC7L, LYN, LYSET, MACF1, MAMLD1, MAP10, MAP1B, MAP2K3, MAP3K8, MAPK1, MAPK14, MAPKAP1, MAPKAPK2, MAPKAPK3, MAPRE1, MARCHF1, MARCHF4, MARCHF7, MBOAT1, MCC, MCEE, MCMBP, MDC1, MECR, MED13L, MED14, MED18, MED29, MED8, MEF2A, MET, METTL13, MEX3C, MFAP3, MFGE8, MGAT5, MGRN1, MIB1, MICALL1, MICU3, MIEF1, MINDY3, MIPEP, MITD1, MITF, MLF2, MLH3, MLXIP, MMP1, MNT, MOB1B, MOB3A, MOCS3, MOXD1, MPDU1, MRPL44, MSI2, MSL1, MSN, MSTO1, MTCL2, MTDH, MTMR6, MTMR7, MYH9, MYL12A, MYO10, MYO1B, MYOF, MZF1, NAA15, NAA20, NALF1, NARF, NAV2, NCAM2, NCK1, NCOA6, NCOR2, NDUFAF6, NEDD4, NEK6, NFATC3, NFE2L3, NFIB, NFIC, NFKB1, NFKB2, NFKBIA, NFKBIZ, NINL, NIPAL2, NIPBL, NKIRAS2, NLK, NLRP1, NME4, NMI, NMNAT2, NOCT, NOL9, NOTCH2, NPLOC4, NRG1, NRXN3, NSFL1C, NSL1, NSMF, NT5DC3, NUAK1, NUCB2, NUFIP2, NUP155, NUP62, NUP88, OAS3, OPTN, OTUD5, PA2G4, PABPC1L, PAG1, PALLD, PANX1, PAPSS2, PARD6G, PAXBP1, PCDH9, PCDHGB7, PCDHGC3, PCLO, PCNX1, PCNX4, PCOLCE2, PDCD2L, PDE4DIP, PDGFC, PDIA5, PDLIM3, PDLIM7, PDP1, PDZRN3, PEAK1, PHACTR2, PHACTR4, PHF2, PHF21A, PI4KA, PIGN, PIK3CD, PIK3R1, PJA2, PKIG, PKP4, PLAG1, PLAUR, PLCB1, PLCG1, PLEKHA2, PLEKHO1, PLK3, PLXNA2, PLXNA4, POFUT3, POGZ, POLR1C, POMGNT1, PPARA, PPARD, PPFIBP1, PPID, PPIF, PPM1G, PPOX, PPP1CA, PPP2R1B, PPP4R2, PPTC7, PRDX1, PRICKLE1, PRIMPOL, PRKAB2, PRMT3, PRPF38B, PRUNE2, PSKH1, PSORS1C1, PSTPIP2, PTMA, PTMS, PTP4A1, PTP4A2, PTPN11, PTPN12, PTPRE, PTPRG, PTPRJ, PTRH1, PUM3, PXK, QTMAN, R3HDM2, RAB1A, RAB27B, RAB31, RAB32, RAB3B, RAB3D, RAB9A, RABAC1, RAI14, RALA, RASAL2, RASGRP2, RBBP8, RBM15, RBM33, RBMS1, RCAN1, RCN1, RCOR2, RDH11, RDX, RELA, RELB, RERE, RFC1, RGMA, RHBDD2, RHNO1, RHOA, RHOBTB3, RICTOR, RIGI, RIN3, RING1, RIOX2, RIPOR3, RMI1, RNF146, RNF185, RNF213, ROBO4, ROCK1, RP2, RPAP3, RPL3, RPL39L, RPS6KA1, RRAS, RRAS2, RTL9, RTTN, S100A11, S1PR3, SAMD4A, SATB1, SBNO1, SCAF1, SCFD2, SCMH1, SDC4, SDF4, SEC22C, SEC24D, SEC61A1, SEL1L, SELENOS, SEPTIN9, SERPINA3, SERPINH1, SERTAD2, SETBP1, SETD5, SF3B2, SFPQ, SGPL1, SGPP1, SH2B3, SH3GL1, SH3PXD2A, SH3PXD2B, SH3RF2, SHARPIN, SHB, SHTN1, SIRT5, SIX5, SLAIN2, SLC13A3, SLC16A13, SLC17A5, SLC2A1, SLC2A12, SLC30A9, SLC31A1, SLC35G1, SLC37A3, SLC38A1, SLC39A1, SLC39A10, SLC39A11, SLC39A14, SLC41A2, SLC43A2, SLC4A7, SLC9A6, SLC9A8, SLCO3A1, SLCO4A1, SLFN5, SLIT3, SLK, SMCHD1, SMCO4, SMG5, SMURF1, SMURF2, SND1, SNRPA1, SNRPC, SNX15, SNX18, SOCS5, SOX9, SPRED2, SPRING1, SPRY1, SQLE, SQSTM1, SREK1, SS18L1, SSH2, SSUH2, ST3GAL3, ST6GALNAC3, STAG1, STARD8, STAT3, STAU2, STC2, STIMATE-MUSTN1, STK24, STK39, STK40, STOML1, STRN, STX16, STX8, SUMF1, SUSD1, SUSD6, TAB3, TAF3, TANK, TBC1D22B, TBK1, TCF7L1, TCHP, TCTA, TDRD7, TEAD1, TECPR2, TEK, TENT4B, TET2, TET3, TEX10, TFE3, TGFBR1, TGFBR2, TGM2, THSD4, THUMPD2, TIAM1, TIFA, TIGD5, TIMP2, TJP2, TM9SF4, TMED2, TMEM14B, TMEM161B, TMEM184B, TMEM248, TMEM45A, TMEM63C, TMEM8B, TMEM94, TMTC1, TNFAIP8, TNFRSF10B, TNFSF12, TNIK, TNIP1, TNPO1, TNRC6A, TOP2B, TP53, TPCN1, TPD52L1, TPM1, TRAF4, TRIM13, TRIM37, TRIM47, TRIM56, TRIO, TRIP12, TRNP1, TTC17, TTLL7, TULP3, TWF1, TXLNA, TXN2, TXNDC16, TXNDC5, TXNDC9, UBALD2, UBASH3B, UBE2E2, UBE2H, UBE2I, UBE3B, UBP1, URB1, USP22, USP24, USP25, USP31, UTP4, UVRAG, VAC14, VCL, VGLL4, VIM, VNN1, VPS29, VPS9D1, VSTM2L, VTI1B, VXN, WAC, WASF2, WASL, WBP11, WDFY2, WDR5, WHAMM, WIPI1, WIZ, WTAP, WWTR1, XDH, XIAP, XPNPEP1, XPO6, YAE1, YAF2, YAP1, YIPF2, YIPF3, YIPF4, YTHDC1, ZBTB22, ZBTB40, ZBTB7B, ZC3H12C, ZER1, ZFAND3, ZFP36L1, ZFP64, ZFR, ZHX2, ZKSCAN1, ZMAT3, ZMIZ1, ZMYND8, ZNF385D, ZNF407, ZNF41, ZNF438, ZNF462, ZNF521, ZNF532, ZNF577, ZNF608, ZNF623, ZNF710, ZNF785
Column: 41467_2019_11510_MOESM9_ESM.xlsx-Significant_BT549_-_NFkB-Ensembl_ID; 41467_2019_11510_MOESM9_ESM.xlsx-Significant_BT549_-_NFkB-Ensembl_ID2
Caption: datasets we identified enrichment in NF-κB signatures, a crucial transcriptional regulator of the senescent phenotype**6**  Supplementary Data 6

Genes (885): ABCA5, ABCC1, ABCF1, ABHD12, ABHD2, ACAD11, ACADM, ACBD6, ACOT8, ADAM17, ADAM19, ADAMTS12, ADAR, ADHFE1, ADNP, ADORA2A, ADSS2, AFF3, AHR, AIG1, AK5, AKAP13, AKT3, ALDH1A3, ALDH3A2, ALG14, ANAPC4, ANG, ANK2, ANKRD11, ANKRD33B, ANO6, ANTXR1, APBB3, ARCN1, ARF3, ARF4, ARFGAP1, ARHGAP1, ARHGAP10, ARHGAP23, ARHGEF28, ARHGEF37, ARID1A, ARL15, ARL5B, ARL6IP5, ARSB, ARSJ, ASF1A, ATG16L1, ATG7, ATL1, ATOH8, ATP2B4, ATP6V1G2, ATXN1, ATXN7, AVL9, B3GALT6, B3GLCT, B3GNT5, B4GALT3, B4GALT5, BACH2, BAG6, BASP1, BCL6, BCL9L, BCR, BDKRB1, BICC1, BICRA, BIRC2, BIRC3, BLCAP, BLTP3A, BMAL2, BMP1, BMPR1A, BNC2, BOK, BRAF, BRWD1, BSDC1, BTAF1, BZW2, C14orf132, C2orf15, C6orf62, CAB39, CACNA2D1, CACNA2D3, CANT1, CARM1, CASP2, CAV2, CAVIN1, CCDC149, CCDC171, CCDC6, CCDC88A, CCDC93, CCL5, CCNH, CCNL1, CCNT2, CD83, CDC123, CDC42EP4, CDC42SE2, CDH11, CDK14, CDK17, CDR2, CDV3, CEBPB, CELF1, CEMIP2, CEP250, CERS2, CFLAR, CHCHD6, CHD2, CHID1, CHPT1, CHST11, CIRBP, CKAP4, CLDN16, CLEC16A, CLK4, CLOCK, CLPX, CLVS1, CNTNAP1, COBLL1, COG6, COL24A1, COL4A6, COTL1, CPEB2, CPQ, CREBBP, CRTAP, CSF1, CSRNP2, CTC1, CTDSP2, CTHRC1, CTNNBIP1, CTNND1, CUL3, CUX1, CXCL8, CYB561D2, CYB5R3, CYBRD1, CYLD, DAB2, DAP, DBT, DCAF7, DCBLD2, DCLK2, DCUN1D1, DDAH1, DDX3X, DENND2B, DESI1, DHCR7, DHX30, DIAPH2, DIP2C, DMTN, DMXL2, DNAAF9, DNAJB6, DNAJC21, DNM2, DNMT1, DNMT3A, DOCK4, DOK3, DPF3, DRAM1, DRC9, DSE, DSEL, DTNA, DUSP5, DYM, DYNC1H1, DYRK1A, DZIP1, ECE1, EDEM1, EDIL3, EED, EFCAB14, EFNA5, EGFR, EGR2, EHD4, EIF2AK3, EIF3J, EIF4A2, EIF4E3, EIF4G3, EIF5, EIF5A, ELK3, ELK4, ELOVL7, EML2, ENAH, ENOX1, EPB41L2, EPC1, ERC1, ERCC1, ERGIC1, ERRFI1, ESYT2, ETS1, ETS2, EVA1A, EVI5, EXOC4, EXT1, EXTL3, F2RL1, FAM110B, FAM114A1, FAM89A, FASTKD4, FAT4, FBRS, FBXL2, FBXO11, FBXO31, FBXO32, FBXW8, FCHSD2, FGD6, FGFBP3, FGFR1, FHL2, FIP1L1, FJX1, FKBP14, FLOT1, FNBP1L, FOXM1, FOXN3, FOXO1, FRMD4A, FRMD6, FRS2, FSD1L, FTH1, FTO, FTSJ3, FYB1, FZD6, G6PD, GALNT10, GALNT2, GAPVD1, GATAD2A, GCNA, GHR, GJC1, GLCCI1, GLIPR2, GLIS3, GLS, GNB1, GOLGB1, GPATCH2L, GPR39, GRAMD2B, GRB10, GSN, GSTO1, GTF2E1, GTF3A, GULP1, GXYLT2, GYPC, H2BC11, HAPSTR1, HDLBP, HEATR3, HEBP1, HECW2, HEG1, HGSNAT, HIPK2, HIVEP2, HLCS, HMGA1, HMGA2, HMGCS1, HMGXB4, HNRNPA0, HOXB3, HPS6, HSP90AA1, HSP90AB1, ICAM1, IFNGR2, IGF1R, IGF2R, IKBKB, IL13RA1, IL17RD, IL20RB, IL34, IL4I1, IL6R, INTS1, IQSEC2, IRF1, IRF2, IRS1, ISM1, ISOC2, ITGA4, ITGAV, ITPK1, ITPR1, IVD, IWS1, JADE1, JADE2, JUND, JUP, KANK1, KANSL3, KAZN, KBTBD2, KCNIP3, KCNK2, KCTD11, KCTD9, KDM2A, KDM3A, KDM3B, KDM4B, KDM5A, KDM6B, KHNYN, KIAA0825, KIAA1217, KIF13A, KIFBP, KIRREL1, KLF10, KLF13, KLF7, KLHDC2, KLHL29, KLHL8, KMT2E, KMT5A, KMT5C, KPNA5, KRIT1, KRT80, KYNU, L1CAM, LACC1, LARGE1, LARP1, LARP1B, LARP4B, LASP1, LATS2, LEPROTL1, LGALS8, LHFPL2, LHFPL6, LHX9, LIMD1, LIPA, LNX1, LOXL4, LPAR1, LRCH1, LRCH3, LRMDA, LRRC8A, LRRFIP1, LSS, LTBR, LUC7L, LYN, LYSET, MACF1, MAMLD1, MAP10, MAP1B, MAP2K3, MAP3K8, MAPK1, MAPK14, MAPKAP1, MAPKAPK2, MAPKAPK3, MAPRE1, MARCKS, MBOAT1, MCC, MCEE, MCMBP, MDC1, MECR, MED13L, MED14, MED18, MED29, MED8, MEF2A, MET, METTL13, MEX3C, MFAP3, MFGE8, MGAT5, MGRN1, MIB1, MICALL1, MICU3, MIEF1, MINDY3, MIPEP, MITD1, MITF, MLF2, MLH3, MLXIP, MMP1, MNT, MOB1B, MOB3A, MOCS3, MOXD1, MPDU1, MRPL44, MSI2, MSL1, MSN, MSTO1, MTCL2, MTDH, MTMR6, MTMR7, MYH9, MYL12A, MYO10, MYO1B, MYOF, MZF1, NAA15, NAA20, NALF1, NARF, NAV2, NCAM2, NCK1, NCOA6, NCOR2, NDUFAF6, NEDD4, NEK6, NFATC3, NFE2L3, NFIB, NFIC, NFKB1, NFKB2, NFKBIA, NFKBIZ, NINL, NIPAL2, NIPBL, NKIRAS2, NLK, NLRP1, NME4, NMI, NMNAT2, NOCT, NOL9, NOTCH2, NPLOC4, NRG1, NRXN3, NSFL1C, NSL1, NSMF, NT5DC3, NUAK1, NUCB2, NUFIP2, NUP155, NUP62, NUP88, OAS3, OPTN, OTUD5, PA2G4, PABPC1L, PAG1, PALLD, PANX1, PAPSS2, PARD6G, PAXBP1, PCDH9, PCDHGB7, PCDHGC3, PCLO, PCNX1, PCNX4, PCOLCE2, PDCD2L, PDE4DIP, PDGFC, PDIA5, PDLIM3, PDLIM7, PDP1, PDZRN3, PEAK1, PHACTR2, PHACTR4, PHF2, PHF21A, PI4KA, PIGN, PIK3CD, PIK3R1, PJA2, PKIG, PKP4, PLAG1, PLAUR, PLCB1, PLCG1, PLEKHA2, PLEKHO1, PLK3, PLXNA2, PLXNA4, POFUT3, POGZ, POLR1C, POMGNT1, PPARA, PPARD, PPFIBP1, PPID, PPIF, PPM1G, PPOX, PPP1CA, PPP2R1B, PPP4R2, PPTC7, PRDX1, PRICKLE1, PRIMPOL, PRKAB2, PRMT3, PRPF38B, PRUNE2, PSKH1, PSORS1C1, PSTPIP2, PTMA, PTMS, PTP4A1, PTP4A2, PTPN11, PTPN12, PTPRE, PTPRG, PTPRJ, PTRH1, PUM3, PXK, QTMAN, R3HDM2, RAB1A, RAB27B, RAB31, RAB32, RAB3B, RAB3D, RAB9A, RABAC1, RAI14, RALA, RASAL2, RASGRP2, RBBP8, RBM15, RBM33, RBMS1, RCAN1, RCN1, RCOR2, RDH11, RDX, RELA, RELB, RERE, RFC1, RGMA, RHBDD2, RHNO1, RHOA, RHOBTB3, RICTOR, RIGI, RIN3, RING1, RIOX2, RIPOR3, RMI1, RNF146, RNF185, RNF213, ROBO4, ROCK1, RP2, RPAP3, RPL3, RPL39L, RPS6KA1, RRAS, RRAS2, RTL9, RTTN, S100A11, S1PR3, SAMD4A, SATB1, SBNO1, SCAF1, SCFD2, SCMH1, SDC4, SDF4, SEC22C, SEC24D, SEC61A1, SEL1L, SELENOS, SERPINA3, SERPINH1, SERTAD2, SETBP1, SETD5, SF3B2, SFPQ, SGPL1, SGPP1, SH2B3, SH3GL1, SH3PXD2A, SH3PXD2B, SH3RF2, SHARPIN, SHB, SHTN1, SIRT5, SIX5, SLAIN2, SLC13A3, SLC16A13, SLC17A5, SLC2A1, SLC2A12, SLC30A9, SLC31A1, SLC35G1, SLC37A3, SLC38A1, SLC39A1, SLC39A10, SLC39A11, SLC39A14, SLC41A2, SLC43A2, SLC4A7, SLC9A6, SLC9A8, SLCO3A1, SLCO4A1, SLFN5, SLIT3, SLK, SMCHD1, SMCO4, SMG5, SMURF1, SMURF2, SND1, SNRPA1, SNRPC, SNX15, SNX18, SOCS5, SOD2, SOX9, SPRED2, SPRING1, SPRY1, SQLE, SQSTM1, SREK1, SS18L1, SSH2, SSUH2, ST3GAL3, ST6GALNAC3, STAG1, STARD8, STAT3, STAU2, STC2, STIMATE-MUSTN1, STK24, STK39, STK40, STOML1, STRN, STX16, STX8, SUMF1, SUSD1, SUSD6, TAB3, TAF3, TANK, TBC1D22B, TBK1, TCF7L1, TCHP, TCTA, TDRD7, TEAD1, TECPR2, TEK, TENT4B, TET2, TET3, TEX10, TFE3, TGFBR1, TGFBR2, TGM2, THSD4, THUMPD2, TIAM1, TIFA, TIGD5, TIMP2, TJP2, TM9SF4, TMED2, TMEM14B, TMEM161B, TMEM184B, TMEM248, TMEM45A, TMEM63C, TMEM8B, TMEM94, TMTC1, TNFAIP8, TNFRSF10B, TNFSF12, TNIK, TNIP1, TNPO1, TNRC6A, TOP2B, TP53, TPCN1, TPD52L1, TPM1, TRAF4, TRIM13, TRIM37, TRIM47, TRIM56, TRIO, TRIP12, TRNP1, TTC17, TTLL7, TULP3, TWF1, TXLNA, TXN2, TXNDC16, TXNDC5, TXNDC9, TXNIP, UBALD2, UBASH3B, UBE2E2, UBE2H, UBE2I, UBE3B, UBP1, URB1, USP22, USP24, USP25, USP31, UTP4, UVRAG, VAC14, VCL, VGLL4, VIM, VNN1, VPS29, VPS9D1, VSTM2L, VTI1B, VXN, WAC, WASF2, WASL, WBP11, WDFY2, WDR5, WHAMM, WIPI1, WIZ, WTAP, WWTR1, XDH, XIAP, XPNPEP1, XPO6, YAE1, YAF2, YAP1, YIPF2, YIPF3, YIPF4, YTHDC1, ZBTB22, ZBTB40, ZBTB7B, ZC3H12C, ZER1, ZFAND3, ZFP36L1, ZFP64, ZFR, ZHX2, ZKSCAN1, ZMAT3, ZMIZ1, ZMYND8, ZNF385D, ZNF407, ZNF41, ZNF438, ZNF462, ZNF521, ZNF532, ZNF577, ZNF608, ZNF623, ZNF710, ZNF785
Column: 41467_2019_11510_MOESM9_ESM.xlsx-Significant_BT549_-_NFkB-Gene_Name
Caption: datasets we identified enrichment in NF-κB signatures, a crucial transcriptional regulator of the senescent phenotype**6**  Supplementary Data 6

Genes (441): ABCA5, ABCF1, ACADM, ADAM17, ADAR, ADHFE1, ADNP, ADORA2A, ADSS2, ALDH1A3, ALDH3A2, ANAPC4, ANKRD33B, ANO6, ARF3, ARHGAP10, ARHGEF28, ARL15, ARL5B, ASF1A, ATG16L1, ATG7, ATP2B4, ATXN7, B3GLCT, B4GALT5, BASP1, BCL6, BDKRB1, BICC1, BIRC2, BIRC3, BMAL2, BMPR1A, BNC2, BRWD1, BTAF1, CAB39, CAVIN1, CCDC171, CCDC88A, CCDC93, CCNH, CCNL1, CD83, CDC123, CDC42EP4, CDC42SE2, CDV3, CEBPB, CELF1, CEMIP2, CEP250, CERS2, CFLAR, CHD2, CHST11, CLDN16, CLK4, CLOCK, CLPX, CNTNAP1, COL4A6, COTL1, CREBBP, CSF1, CSRNP2, CTDSP2, CUL3, CXCL8, CYBRD1, CYLD, DCLK2, DCUN1D1, DDX3X, DHX30, DIAPH2, DMXL2, DNAAF9, DNAJB6, DNMT1, DNMT3A, DOCK4, DOK3, DPF3, DRAM1, DTNA, DYNC1H1, DYRK1A, EDEM1, EED, EGFR, EIF3J, EIF4A2, EIF4G3, EIF5, EIF5A, ELK3, ELK4, ELOVL7, ENOX1, EPB41L2, EPC1, ERC1, ERRFI1, ETS1, ETS2, EXOC4, EXTL3, FAM110B, FAM89A, FBXO11, FBXO32, FCHSD2, FGD6, FJX1, FOXM1, FRMD6, FRS2, FSD1L, FTH1, FTSJ3, FYB1, GALNT10, GAPVD1, GCNA, GJC1, GLCCI1, GLS, GNB1, GPATCH2L, GRAMD2B, GSN, GSTO1, GTF3A, H2BC11, HAPSTR1, HEATR3, HEBP1, HIVEP2, HMGA1, HMGXB4, HOXB3, HSP90AA1, HSP90AB1, ICAM1, IFNGR2, IGF1R, IKBKB, IL20RB, IL34, IL4I1, IRF1, IRF2, ITPR1, IWS1, JADE1, JADE2, KANK1, KANSL3, KAT14, KAZN, KCTD9, KDM2A, KDM3A, KDM3B, KDM5A, KIAA0825, KIRREL1, KLF10, KLF7, KLHL8, KPNA5, KYNU, L1CAM, LACC1, LARP1, LARP4B, LASP1, LATS2, LGALS8, LHFPL2, LHFPL6, LIMD1, LIPA, LRCH1, LRCH3, LRMDA, LRRFIP1, LTBR, LUC7L, LYN, LYSET, MACF1, MAP10, MAP2K3, MAP3K8, MAPKAP1, MAPKAPK3, MAPRE1, MARCHF1, MARCHF4, MARCHF7, MBOAT1, MCC, MCMBP, MED13L, MED14, MED18, METTL13, MGAT5, MIB1, MIEF1, MINDY3, MIPEP, MITD1, MLH3, MMP1, MOB1B, MRPL44, MSL1, MTDH, MTMR6, MTMR7, MYL12A, MYO10, MYO1B, MYOF, NAA15, NAA20, NDUFAF6, NEDD4, NFE2L3, NFIB, NFKB1, NFKB2, NFKBIA, NFKBIZ, NINL, NIPBL, NMI, NOCT, NOL9, NRG1, NSFL1C, NSL1, NUFIP2, NUP155, NUP88, OAS3, OPTN, PA2G4, PABPC1L, PANX1, PARD6G, PAXBP1, PCDH9, PCNX1, PCOLCE2, PDCD2L, PI4KA, PIK3CD, PIK3R1, PLAUR, PLCG1, PLEKHA2, POFUT3, POGZ, POLR1C, PPID, PPIF, PPM1G, PPP1CA, PPP2R1B, PPP4R2, PPTC7, PRDX1, PRIMPOL, PRKAB2, PRMT3, PRPF38B, PSTPIP2, PTMA, PTP4A1, PTP4A2, PTPN11, PTPN12, PTPRE, PTPRJ, PUM3, QTMAN, RAB27B, RAB31, RAB32, RAB3B, RAB3D, RAB9A, RAI14, RASAL2, RASGRP2, RBBP8, RBM15, RBM33, RBMS1, RCAN1, RDX, RELA, RELB, RFC1, RHOA, RICTOR, RIGI, RIPOR3, RMI1, RNF146, RNF213, ROBO4, ROCK1, RP2, RPAP3, RPL39L, RPS6KA1, RRAS2, RTL9, RTTN, S1PR3, SAMD4A, SBNO1, SDC4, SEC22C, SERPINA3, SFPQ, SGPL1, SGPP1, SH2B3, SHB, SLC13A3, SLC16A13, SLC39A1, SLC39A10, SLC39A14, SLC43A2, SLC4A7, SLC9A6, SLCO3A1, SLCO4A1, SLFN5, SLK, SMCHD1, SMG5, SMURF1, SMURF2, SNRPA1, SOX9, SPRING1, SPRY1, SQSTM1, SREK1, SSH2, STAG1, STAT3, STAU2, STIMATE-MUSTN1, STK24, STRN, STX16, STX8, SUSD1, TAF3, TANK, TBK1, TCHP, TDRD7, TEAD1, TEK, TENT4B, TEX10, TFE3, TGFBR1, TGM2, THUMPD2, TIAM1, TIFA, TIMP2, TJP2, TMED2, TMEM14B, TMEM161B, TNFAIP8, TNIP1, TNPO1, TNRC6A, TOP2B, TP53, TRAF4, TRIM13, TRIM37, TRIM47, TRIO, TRIP12, TRNP1, TWF1, TXLNA, TXNDC16, TXNDC9, UBE2H, UBE2I, UBP1, URB1, USP24, USP25, USP31, UTP4, UVRAG, VCL, VGLL4, VIM, VNN1, VPS29, VXN, WAC, WDFY2, WDR5, WHAMM, WTAP, XDH, XIAP, XPO6, YAP1, YTHDC1, ZBTB40, ZC3H12C, ZFP36L1, ZFR, ZMAT3, ZMYND8, ZNF407, ZNF438, ZNF462, ZNF577, ZNF623
Column: 41467_2019_11510_MOESM9_ESM.xlsx-Sig_Up_BT549_-_NFkB-Ensembl_ID; 41467_2019_11510_MOESM9_ESM.xlsx-Sig_Up_BT549_-_NFkB-Ensembl_ID2
Caption: datasets we identified enrichment in NF-κB signatures, a crucial transcriptional regulator of the senescent phenotype**6**  Supplementary Data 6

Genes (441): ABCA5, ABCF1, ACADM, ACBD6, ADAM17, ADAR, ADHFE1, ADNP, ADORA2A, ADSS2, ALDH1A3, ALDH3A2, ANAPC4, ANKRD33B, ANO6, ARF3, ARHGAP10, ARHGEF28, ARL15, ARL5B, ASF1A, ATG16L1, ATG7, ATP2B4, ATXN7, B3GLCT, B4GALT5, BASP1, BCL6, BDKRB1, BICC1, BIRC2, BIRC3, BMAL2, BMPR1A, BNC2, BRWD1, BTAF1, C2orf15, CAB39, CAVIN1, CCDC171, CCDC88A, CCDC93, CCL5, CCNH, CCNL1, CD83, CDC123, CDC42EP4, CDC42SE2, CDV3, CEBPB, CELF1, CEMIP2, CEP250, CERS2, CFLAR, CHD2, CHST11, CLDN16, CLK4, CLOCK, CLPX, CNTNAP1, COL4A6, COTL1, CREBBP, CSF1, CSRNP2, CTDSP2, CUL3, CXCL8, CYBRD1, CYLD, DCLK2, DCUN1D1, DDX3X, DHX30, DIAPH2, DMXL2, DNAAF9, DNAJB6, DNMT1, DNMT3A, DOCK4, DOK3, DPF3, DRAM1, DTNA, DYNC1H1, DYRK1A, EDEM1, EED, EGFR, EIF3J, EIF4A2, EIF4G3, EIF5, EIF5A, ELK3, ELK4, ELOVL7, ENOX1, EPB41L2, EPC1, ERC1, ERRFI1, ETS1, ETS2, EXOC4, EXTL3, FAM110B, FAM89A, FBXO11, FBXO32, FCHSD2, FGD6, FJX1, FOXM1, FRMD6, FRS2, FSD1L, FTH1, FTSJ3, FYB1, GALNT10, GAPVD1, GCNA, GJC1, GLCCI1, GLS, GNB1, GPATCH2L, GRAMD2B, GSN, GSTO1, GTF3A, H2BC11, HAPSTR1, HEATR3, HEBP1, HIVEP2, HMGA1, HMGXB4, HOXB3, HSP90AA1, HSP90AB1, ICAM1, IFNGR2, IGF1R, IKBKB, IL20RB, IL34, IL4I1, IRF1, IRF2, ITPR1, IWS1, JADE1, JADE2, KANK1, KANSL3, KAZN, KCTD9, KDM2A, KDM3A, KDM3B, KDM5A, KIAA0825, KIRREL1, KLF10, KLF7, KLHL8, KPNA5, KYNU, L1CAM, LACC1, LARP1, LARP4B, LASP1, LATS2, LGALS8, LHFPL2, LHFPL6, LIMD1, LIPA, LRCH1, LRCH3, LRMDA, LRRFIP1, LTBR, LUC7L, LYN, LYSET, MACF1, MAP10, MAP2K3, MAP3K8, MAPKAP1, MAPKAPK3, MAPRE1, MBOAT1, MCC, MCMBP, MED13L, MED14, MED18, METTL13, MGAT5, MIB1, MIEF1, MINDY3, MIPEP, MITD1, MLH3, MMP1, MOB1B, MRPL44, MSL1, MTDH, MTMR6, MTMR7, MYL12A, MYO10, MYO1B, MYOF, NAA15, NAA20, NDUFAF6, NEDD4, NFE2L3, NFIB, NFKB1, NFKB2, NFKBIA, NFKBIZ, NINL, NIPBL, NMI, NOCT, NOL9, NRG1, NSFL1C, NSL1, NUFIP2, NUP155, NUP88, OAS3, OPTN, PA2G4, PABPC1L, PANX1, PARD6G, PAXBP1, PCDH9, PCNX1, PCOLCE2, PDCD2L, PI4KA, PIK3CD, PIK3R1, PLAUR, PLCG1, PLEKHA2, POFUT3, POGZ, POLR1C, PPID, PPIF, PPM1G, PPP1CA, PPP2R1B, PPP4R2, PPTC7, PRDX1, PRIMPOL, PRKAB2, PRMT3, PRPF38B, PSTPIP2, PTMA, PTP4A1, PTP4A2, PTPN11, PTPN12, PTPRE, PTPRJ, PUM3, QTMAN, RAB27B, RAB31, RAB32, RAB3B, RAB3D, RAB9A, RAI14, RASAL2, RASGRP2, RBBP8, RBM15, RBM33, RBMS1, RCAN1, RDX, RELA, RELB, RFC1, RHOA, RICTOR, RIGI, RIPOR3, RMI1, RNF146, RNF213, ROBO4, ROCK1, RP2, RPAP3, RPL39L, RPS6KA1, RRAS2, RTL9, RTTN, S1PR3, SAMD4A, SBNO1, SDC4, SEC22C, SERPINA3, SFPQ, SGPL1, SGPP1, SH2B3, SHB, SLC13A3, SLC16A13, SLC39A1, SLC39A10, SLC39A14, SLC43A2, SLC4A7, SLC9A6, SLCO3A1, SLCO4A1, SLFN5, SLK, SMCHD1, SMG5, SMURF1, SMURF2, SNRPA1, SOD2, SOX9, SPRING1, SPRY1, SQSTM1, SREK1, SSH2, STAG1, STAT3, STAU2, STIMATE-MUSTN1, STK24, STRN, STX16, STX8, SUSD1, TAF3, TANK, TBK1, TCHP, TDRD7, TEAD1, TEK, TENT4B, TEX10, TFE3, TGFBR1, TGM2, THUMPD2, TIAM1, TIFA, TIMP2, TJP2, TMED2, TMEM14B, TMEM161B, TNFAIP8, TNIP1, TNPO1, TNRC6A, TOP2B, TP53, TRAF4, TRIM13, TRIM37, TRIM47, TRIO, TRIP12, TRNP1, TWF1, TXLNA, TXNDC16, TXNDC9, UBE2H, UBE2I, UBP1, URB1, USP24, USP25, USP31, UTP4, UVRAG, VCL, VGLL4, VIM, VNN1, VPS29, VXN, WAC, WDFY2, WDR5, WHAMM, WTAP, XDH, XIAP, XPO6, YAP1, YTHDC1, ZBTB40, ZC3H12C, ZFP36L1, ZFR, ZMAT3, ZMYND8, ZNF407, ZNF438, ZNF462, ZNF577, ZNF623
Column: 41467_2019_11510_MOESM9_ESM.xlsx-Sig_Up_BT549_-_NFkB-Gene_Name
Caption: datasets we identified enrichment in NF-κB signatures, a crucial transcriptional regulator of the senescent phenotype**6**  Supplementary Data 6

Genes (442): ABCC1, ABHD12, ABHD2, ACAD11, ACOT8, ADAM19, ADAMTS12, AFF3, AHR, AIG1, AK5, AKAP13, AKT3, ALG14, ANG, ANK2, ANKRD11, ANTXR1, APBB3, ARCN1, ARF4, ARFGAP1, ARHGAP1, ARHGEF37, ARID1A, ARL6IP5, ARSB, ARSJ, ATL1, ATOH8, ATP6V1G2, ATXN1, AVL9, B3GALT6, B3GNT5, B4GALT3, BACH2, BAG6, BCL9L, BCR, BICRA, BLCAP, BLTP3A, BMP1, BOK, BRAF, BSDC1, BZW2, C14orf132, C6orf62, CACNA2D1, CACNA2D3, CANT1, CARM1, CASP2, CAV2, CCDC149, CCDC6, CCNT2, CDH11, CDK14, CDK17, CDR2, CHCHD6, CHID1, CHPT1, CIRBP, CKAP4, CLEC16A, CLVS1, COBLL1, COG6, COL24A1, CPEB2, CPQ, CRTAP, CTC1, CTHRC1, CTNNBIP1, CTNND1, CUX1, CYB561D2, CYB5R3, DAB2, DAP, DBT, DCAF7, DCBLD2, DDAH1, DENND2B, DESI1, DHCR7, DIP2C, DMTN, DNAJC21, DNM2, DRC9, DSE, DSEL, DUSP5, DYM, DZIP1, ECE1, EDIL3, EFCAB14, EFNA5, EGR2, EHD4, EIF2AK3, EIF4E3, EML2, ENAH, ERCC1, ERGIC1, ESYT2, EVA1A, EVI5, EXT1, F2RL1, FAM114A1, FASTKD4, FAT4, FBRS, FBXL2, FBXO31, FBXW8, FGFBP3, FGFR1, FHL2, FIP1L1, FKBP14, FLOT1, FNBP1L, FOXN3, FOXO1, FRMD4A, FTO, FZD6, G6PD, GALNT2, GATAD2A, GHR, GLIPR2, GLIS3, GOLGB1, GPR39, GRB10, GTF2E1, GULP1, GXYLT2, GYPC, HDLBP, HECW2, HEG1, HGSNAT, HIPK2, HLCS, HMGA2, HMGCS1, HNRNPA0, HPS6, IGF2R, IL13RA1, IL17RD, IL6R, INTS1, IQSEC2, IRS1, ISM1, ISOC2, ITGA4, ITGAV, ITPK1, IVD, JUND, JUP, KBTBD2, KCNIP3, KCNK2, KCTD11, KDM4B, KDM6B, KHNYN, KIAA1217, KIF13A, KIFBP, KLF13, KLHDC2, KLHL29, KMT2E, KMT5A, KMT5C, KRIT1, KRT80, LARGE1, LARP1B, LEPROTL1, LHX9, LNX1, LOXL4, LPAR1, LRRC8A, LSS, MAMLD1, MAP1B, MAPK1, MAPK14, MAPKAPK2, MCEE, MDC1, MECR, MED29, MED8, MEF2A, MET, MEX3C, MFAP3, MFGE8, MGRN1, MICALL1, MICU3, MITF, MLF2, MLXIP, MNT, MOB3A, MOCS3, MOXD1, MPDU1, MSI2, MSN, MSTO1, MTCL2, MYH9, MZF1, NALF1, NARF, NAV2, NCAM2, NCK1, NCOA6, NCOR2, NEK6, NFATC3, NFIC, NIPAL2, NKIRAS2, NLK, NLRP1, NME4, NMNAT2, NOTCH2, NPLOC4, NRXN3, NSMF, NT5DC3, NUAK1, NUCB2, NUP62, OTUD5, PAG1, PALLD, PAPSS2, PCDHGB7, PCDHGC3, PCLO, PCNX4, PDE4DIP, PDGFC, PDIA5, PDLIM3, PDLIM7, PDP1, PDZRN3, PEAK1, PHACTR2, PHACTR4, PHF2, PHF21A, PIGN, PJA2, PKIG, PKP4, PLAG1, PLCB1, PLEKHO1, PLK3, PLXNA2, PLXNA4, POMGNT1, PPARA, PPARD, PPFIBP1, PPOX, PRICKLE1, PRUNE2, PSKH1, PSORS1C1, PTMS, PTPRG, PTRH1, PXK, R3HDM2, RAB1A, RABAC1, RALA, RCN1, RCOR2, RDH11, RERE, RGMA, RHBDD2, RHNO1, RHOBTB3, RIN3, RING1, RIOX2, RNF185, RPL3, RRAS, S100A11, SATB1, SCAF1, SCFD2, SCMH1, SDF4, SEC24D, SEC61A1, SEL1L, SELENOS, SEPTIN9, SERPINH1, SERTAD2, SETBP1, SETD5, SF3B2, SH3GL1, SH3PXD2A, SH3PXD2B, SH3RF2, SHARPIN, SHTN1, SIRT5, SIX5, SLAIN2, SLC17A5, SLC2A1, SLC2A12, SLC30A9, SLC31A1, SLC35G1, SLC37A3, SLC38A1, SLC39A11, SLC41A2, SLC9A8, SLIT3, SMCO4, SND1, SNRPC, SNX15, SNX18, SOCS5, SPRED2, SQLE, SS18L1, SSUH2, ST3GAL3, ST6GALNAC3, STARD8, STC2, STK39, STK40, STOML1, SUMF1, SUSD6, TAB3, TBC1D22B, TCF7L1, TCTA, TECPR2, TET2, TET3, TGFBR2, THSD4, TIGD5, TM9SF4, TMEM184B, TMEM248, TMEM45A, TMEM63C, TMEM8B, TMEM94, TMTC1, TNFRSF10B, TNFSF12, TNIK, TPCN1, TPD52L1, TPM1, TRIM56, TTC17, TTLL7, TULP3, TXN2, TXNDC5, UBALD2, UBASH3B, UBE2E2, UBE3B, USP22, VAC14, VPS9D1, VSTM2L, VTI1B, WASF2, WASL, WBP11, WIPI1, WIZ, WWTR1, XPNPEP1, YAE1, YAF2, YIPF2, YIPF3, YIPF4, ZBTB22, ZBTB7B, ZER1, ZFAND3, ZFP64, ZHX2, ZKSCAN1, ZMIZ1, ZNF385D, ZNF41, ZNF521, ZNF532, ZNF608, ZNF710, ZNF785
Column: 41467_2019_11510_MOESM9_ESM.xlsx-Sig_Down_BT549_-_NFkB-Ensembl_ID; 41467_2019_11510_MOESM9_ESM.xlsx-Sig_Down_BT549_-_NFkB-Ensembl_ID2
Caption: datasets we identified enrichment in NF-κB signatures, a crucial transcriptional regulator of the senescent phenotype**6**  Supplementary Data 6

Paper: PMC6689091 (part 1 of 4)
